Paper: PMC12739133
Gene lists read by software from the paper's tables and supplementary files (Rummagene). Names were converted to human gene symbols, whatever the organism studied; row order is not kept.

Column: 41598_2025_Article_28358.nxml-Table_1-Core_Targets; 41598_2025_28358_MOESM1_ESM.xlsx-S8-node_name_1; 41598_2025_28358_MOESM1_ESM.xlsx-S10-Target
Genes (5): EGFR, ICAM1, NFKB1, PTGS2, STAT3

Column: 41598_2025_28358_MOESM1_ESM.xlsx-S1-Gene
Genes (5): APP, EP300, MAOA, PTGES, TLR9

Column: 41598_2025_28358_MOESM1_ESM.xlsx-S1-Gene_1
Genes (60): ABCG2, AHR, AKR1B1, ALOX15, ALOX5, ALPL, APOBEC3A, APOBEC3G, APP, BCHE, BCL2A1, CA12, CA13, CA14, CA4, CA5A, CA5B, CA6, CA7, CA9, CDC25B, CTDSP1, CYP19A1, CYP1A2, DNMT1, DUSP3, GPR35, HDAC1, HDAC2, HDAC3, HDAC4, HDAC6, HDAC8, HNF4A, HSD17B1, HSD17B3, ICAM1, IMPDH2, LTB4R, MAOA, MAOB, MIF, MMP9, NR2F2, PDE4B, PLIN1, PLIN5, PTGS1, PTGS2, PTPN1, PTPN22, RARA, RARG, RELA, RIPK2, SERPINE1, TLR9, TUBA1A, TUBB2B, XDH

Column: 41598_2025_28358_MOESM1_ESM.xlsx-S1-Gene_name
Genes (16): APP, CA1, CA12, CA14, CA2, CA4, CA6, CA9, CYP3A4, DNMT3B, MMP13, MMP9, NOS2, PTGS1, PTGS2, XDH

Column: 41598_2025_28358_MOESM1_ESM.xlsx-S1-Gene_2
Genes (31): ADK, AHCY, APAF1, ARG2, ATIC, BST1, BTK, CLK1, DAPK1, DTYMK, FGG, GART, GMPR, GPI, GSTM2, HINT1, HRAS, IGF1R, IMPA1, INSR, LGALS2, LGALS3, MAPK10, MME, NME2, NOS3, PKLR, RAB11A, RAC1, SELE, SULT1A1

Column: 41598_2025_28358_MOESM1_ESM.xlsx-S1-Gene_3
Genes (42): ALOX15, ALOX5, ALPI, ANPEP, APP, BACE1, CA1, CA12, CA13, CA14, CA2, CA4, CA5A, CA5B, CA6, CA7, CA9, CXCL12, EGFR, EP300, F3, FOS, GLO1, GSK3B, IKBKG, JUN, MAOA, MAOB, MAPT, MET, MMP9, NFE2L2, NFKB1, NOS2, PRKCE, PTGES, PTGS1, STAT3, TLR9, TOP2A, TRPV1, TTR

Column: 41598_2025_28358_MOESM1_ESM.xlsx-S1-ABCG2
Genes (118): ADK, AHCY, AHR, AKR1B1, ALOX15, ALOX5, ALPI, ALPL, ANPEP, APAF1, APOBEC3A, APOBEC3G, APP, ARG2, ATIC, BACE1, BCHE, BCL2A1, BST1, BTK, CA1, CA12, CA13, CA14, CA2, CA4, CA5A, CA5B, CA6, CA7, CA9, CDC25B, CLK1, CTDSP1, CXCL12, CYP19A1, CYP1A2, CYP3A4, DAPK1, DNMT1, DNMT3B, DTYMK, DUSP3, EGFR, EP300, F3, FGG, FOS, GART, GLO1, GMPR, GPI, GPR35, GSK3B, GSTM2, HDAC1, HDAC2, HDAC3, HDAC4, HDAC6, HDAC8, HINT1, HNF4A, HRAS, HSD17B1, HSD17B3, ICAM1, IGF1R, IKBKG, IMPA1, IMPDH2, INSR, JUN, LGALS2, LGALS3, LTB4R, MAOA, MAOB, MAPK10, MAPT, MET, MIF, MME, MMP13, MMP9, NFE2L2, NFKB1, NME2, NOS2, NOS3, NR2F2, PDE4B, PKLR, PLIN1, PLIN5, PRKCE, PTGES, PTGS1, PTGS2, PTPN1, PTPN22, RAB11A, RAC1, RARA, RARG, RELA, RIPK2, SELE, SERPINE1, STAT3, SULT1A1, TLR9, TOP2A, TRPV1, TTR, TUBA1A, TUBB2B, XDH

Column: 41598_2025_28358_MOESM1_ESM.xlsx-S2-Gene
Genes (160): ABCA1, ABCC6, ABCG5, ABCG8, ACE, ACTA2, ADAMTS13, ADIPOQ, ADRB2, AGT, AGTR1, AKT1, ALB, APOA1, APOA2, APOA5, APOB, APOC3, APOE, ATM, BRAF, CACNA1C, CASP3, CASQ2, CBS, CCL2, CD36, CD40LG, CDKN2A, CELA2A, CETP, COL3A1, COLQ, CRP, CST3, CTNNB1, CX3CR1, CXCL12, CXCL8, CYP2C19, DSP, EDN1, ELN, ENG, ENPP1, ESR1, F2, F3, F5, F7, FBN1, FGA, FLNA, G6PD, GATA4, GHR, GJA5, GLA, GP1BA, GRIN2A, HCN4, HMGCR, HMOX1, ICAM1, IFNG, IGF1, IL10, IL18, IL1B, IL4, IL6, INS, ITGA2, ITGA2B, ITGAM, ITGB3, KCNA5, KCNE1, KCNH2, KCNJ2, KCNJ5, KCNJ8, KCNQ1, KDR, KNG1, KRAS, LDLR, LEP, LIPC, LMNA, LPA, LPL, LRP6, MAP2K1, MEF2A, MMP3, MMP9, MPO, MTHFR, MYBPC1, MYBPC3, MYH11, MYH6, MYH7, MYL2, MYL3, NAT2, NF1, NKX2-5, NOS2, NOS3, NOTCH1, NPPA, NPPB, OLR1, P2RY12, PCSK9, PECAM1, PIK3CA, PLA2G7, PLAT, PON1, PON2, PPARG, PRKAG2, PTEN, PTPN11, RAF1, REN, RYR2, SCN1B, SCN5A, SELE, SELL, SELP, SERPINC1, SERPINE1, SMAD3, SMAD4, SOD1, STAT3, TBX5, TGFB1, TGFB2, TGFBR2, THBD, TLR4, TNF, TNFRSF11B, TNNC1, TNNI1, TNNI3, TNNT1, TNNT2, TP53, TTN, TTR, VCAM1, VEGFA, VWF

Column: 41598_2025_28358_MOESM1_ESM.xlsx-S2-Gene_1; 41598_2025_28358_MOESM1_ESM.xlsx-S3-Gene
Genes (25): APOE, ATP2A2, CD36, CHRNA1, CHRNB1, CHRND, CHRNE, CX3CR1, CXCR1, KALRN, LPA, LRP6, MEF2A, MMP3, MYBPC1, MYL2, MYL3, MYL6B, NAT2, NOS3, PON1, PON2, TNNC1, TNNI1, TNNT1

Column: 41598_2025_28358_MOESM1_ESM.xlsx-S2-Gene_2; 41598_2025_28358_MOESM1_ESM.xlsx-S3-Gene_1
Genes (175): ABCC9, ABL1, ACTN3, ADAMTS6, ADCY1, ADCY2, ADCY3, ADCY4, ADCY5, ADCY6, ADCY7, ADCY8, ADCY9, ADM, AKT1, ANXA2, AP2B1, APELA, APLN, APLNR, APOE, ARHGEF10, ARID2, ATP2A2, ATXN2, BMP4, CALCRL, CALM1, CAPN2, CAPNS1, CAPNS2, CCL2, CD36, CDH5, CHRNA1, CHRNB1, CHRND, CHRNE, CHUK, CNTRL, CPLANE1, CTNNB1, CX3CR1, DCTN5, DYNC2H1, DYRK1B, ENPP1, FGF2, FLT4, FN1, FYN, GNA11, GNAQ, GNAS, GNB1, GNB2, GNB3, GNB4, GNB5, GNG10, GNG11, GNG12, GNG13, GNG2, GNG3, GNG4, GNG5, GNG7, GNG8, GNGT1, GNGT2, GPC3, GRIN2A, GTF2IRD1, HAND2, HEY2, IKBKB, IKBKE, IKBKG, ITGA5, ITGAV, ITGB1, ITGB3, JCAD, KCNJ8, KDR, LITAF, LRP2, LRP6, MAPKAP1, MEF2A, MEGF8, MLST8, MMP14, MMP21, MMP3, MTOR, MYBPC1, MYH10, MYH7, MYL2, MYL3, MYL6B, NAT2, NDST1, NFKB1, NFKBIA, NLRP3, NOS3, NOTCH1, NRP1, P2RY2, PANX1, PCSK5, PDE4D, PDGFRB, PDPK1, PECAM1, PIEZO1, PIK3CA, PIK3CB, PIK3CD, PIK3R2, PKD1L1, PKD2, PKN2, PLXND1, PON1, PPP2CA, PPP2R1A, PPP2R1B, PPP2R2A, PPP3CA, PRDM1, PRICKLE1, PRKACA, PRKACB, PRKACG, PRKAR1A, PRKAR1B, PRKAR2A, PRKAR2B, PRPH2, PRR5, PTK2, PTK7, PTPN1, RAMP2, RELA, RICTOR, SEC24B, SGCD, SMAD6, SNX17, SPRED1, STAT1, STRIT1, SUFU, TAB1, TBX1, TBX5, TGFBR1, TGFBR3, TLN1, TMEM107, TNNC1, TNNI1, TNNT1, TPM3, TRPV4, VCL, VEGFA, VEGFB, YAP1, ZBTB14

Column: 41598_2025_28358_MOESM1_ESM.xlsx-S2-AAC2
Genes (308): ABCA1, ABCC6, ABCC9, ABCG5, ABCG8, ABL1, ACE, ACTA2, ACTN3, ADAMTS13, ADAMTS6, ADCY1, ADCY2, ADCY3, ADCY4, ADCY5, ADCY6, ADCY7, ADCY8, ADCY9, ADIPOQ, ADM, ADRB2, AGT, AGTR1, AKT1, ALB, ANXA2, AP2B1, APELA, APLN, APLNR, APOA1, APOA2, APOA5, APOB, APOC3, APOE, ARHGEF10, ARID2, ATM, ATP2A2, ATXN2, BMP4, BRAF, CACNA1C, CALCRL, CALM1, CAPN2, CAPNS1, CAPNS2, CASP3, CASQ2, CBS, CCL2, CD36, CD40LG, CDH5, CDKN2A, CELA2A, CETP, CHRNA1, CHRNB1, CHRND, CHRNE, CHUK, CNTRL, COL3A1, COLQ, CPLANE1, CRP, CST3, CTNNB1, CX3CR1, CXCL12, CXCL8, CXCR1, CYP2C19, DCTN5, DSP, DYNC2H1, DYRK1B, EDN1, ELN, ENG, ENPP1, ESR1, F2, F3, F5, F7, FBN1, FGA, FGF2, FLNA, FLT4, FN1, FYN, G6PD, GATA4, GHR, GJA5, GLA, GNA11, GNAQ, GNAS, GNB1, GNB2, GNB3, GNB4, GNB5, GNG10, GNG11, GNG12, GNG13, GNG2, GNG3, GNG4, GNG5, GNG7, GNG8, GNGT1, GNGT2, GP1BA, GPC3, GRIN2A, GTF2IRD1, HAND2, HCN4, HEY2, HMGCR, HMOX1, ICAM1, IFNG, IGF1, IKBKB, IKBKE, IKBKG, IL10, IL18, IL1B, IL4, IL6, INS, ITGA2, ITGA2B, ITGA5, ITGAM, ITGAV, ITGB1, ITGB3, JCAD, KALRN, KCNA5, KCNE1, KCNH2, KCNJ2, KCNJ5, KCNJ8, KCNQ1, KDR, KNG1, KRAS, LDLR, LEP, LIPC, LITAF, LMNA, LPA, LPL, LRP2, LRP6, MAP2K1, MAPKAP1, MEF2A, MEGF8, MLST8, MMP14, MMP21, MMP3, MMP9, MPO, MTHFR, MTOR, MYBPC1, MYBPC3, MYH10, MYH11, MYH6, MYH7, MYL2, MYL3, MYL6B, NAT2, NDST1, NF1, NFKB1, NFKBIA, NKX2-5, NLRP3, NOS2, NOS3, NOTCH1, NPPA, NPPB, NRP1, OLR1, P2RY12, P2RY2, PANX1, PCSK5, PCSK9, PDE4D, PDGFRB, PDPK1, PECAM1, PIEZO1, PIK3CA, PIK3CB, PIK3CD, PIK3R2, PKD1L1, PKD2, PKN2, PLA2G7, PLAT, PLXND1, PON1, PON2, PPARG, PPP2CA, PPP2R1A, PPP2R1B, PPP2R2A, PPP3CA, PRDM1, PRICKLE1, PRKACA, PRKACB, PRKACG, PRKAG2, PRKAR1A, PRKAR1B, PRKAR2A, PRKAR2B, PRPH2, PRR5, PTEN, PTK2, PTK7, PTPN1, PTPN11, RAF1, RAMP2, RELA, REN, RICTOR, RYR2, SCN1B, SCN5A, SEC24B, SELE, SELL, SELP, SERPINC1, SERPINE1, SGCD, SMAD3, SMAD4, SMAD6, SNX17, SOD1, SPRED1, STAT1, STAT3, STRIT1, SUFU, TAB1, TBX1, TBX5, TGFB1, TGFB2, TGFBR1, TGFBR2, TGFBR3, THBD, TLN1, TLR4, TMEM107, TNF, TNFRSF11B, TNNC1, TNNI1, TNNI3, TNNT1, TNNT2, TP53, TPM3, TRPV4, TTN, TTR, VCAM1, VCL, VEGFA, VEGFB, VWF, YAP1, ZBTB14

Column: 41598_2025_28358_MOESM1_ESM.xlsx-S3-Gene_Symbol
Genes (200): ABCA1, ABCB1, ABCC6, ABCG5, ABCG8, ACE, ACTA2, ACTC1, ADAMTS13, ADIPOQ, ADRB2, AGT, AGTR1, AKT1, ALB, APOA1, APOA2, APOA5, APOB, APOC3, APOE, APP, ATM, BCL2, BRAF, CACNA1C, CALM3, CASP3, CAT, CAV1, CAV3, CBS, CCL2, CCR5, CD36, CD40, CD40LG, CDKN2A, CELA2A, CETP, CFTR, COL3A1, COL4A1, COLQ, CRP, CST3, CTNNB1, CX3CR1, CXCL12, CXCL8, CXCR4, CYBA, CYP2C19, DSP, EDN1, EGFR, ELN, ENG, ENPP1, ESR1, F10, F2, F3, F5, F7, FBN1, FGA, FLNA, G6PD, GAA, GATA4, GHR, GJA5, GLA, GP1BA, GRIN2A, HIF1A, HLA-DRB1, HMGCR, HMOX1, HRAS, HSPD1, ICAM1, IFNG, IGF1, IKBKG, IL10, IL18, IL1A, IL1B, IL1RN, IL2, IL4, IL6, INS, ITGA2, ITGA2B, ITGAM, ITGB2, ITGB3, KCNA5, KCNH2, KCNJ2, KCNJ5, KCNQ1, KDR, KIT, KNG1, KRAS, LDLR, LEP, LIPC, LMNA, LOX, LPA, LPL, LTA, MAP2K1, MAPK1, MAPT, MEF2A, MMP1, MMP2, MMP3, MMP9, MPO, MTHFR, MTOR, MYBPC3, MYH11, MYH6, MYH7, MYL2, NAT2, NF1, NKX2-5, NOS2, NOS3, NOTCH1, NOTCH3, NPPA, NPPB, OLR1, P2RY12, PCSK9, PDGFRB, PECAM1, PF4, PIK3CA, PKP2, PLA2G7, PLAT, POLG, PON1, PON2, PPARG, PRKG1, PTEN, PTGS2, PTPN11, RAF1, REN, RYR2, SCN1B, SCN4A, SCN5A, SELE, SELL, SELP, SERPINC1, SERPINE1, SGCD, SLC2A1, SMAD2, SMAD3, SMAD4, SOD1, SPP1, STAT3, TBX5, TEK, TERT, TGFB1, TGFB2, TGFBR1, TGFBR2, THBD, TLR4, TNF, TNFRSF11B, TNNC1, TNNI3, TNNT1, TNNT2, TP53, TTN, TTR, VCAM1, VEGFA, VWF

Column: 41598_2025_28358_MOESM1_ESM.xlsx-S3-AAC2
Genes (348): ABCA1, ABCB1, ABCC6, ABCC9, ABCG5, ABCG8, ABL1, ACE, ACTA2, ACTC1, ACTN3, ADAMTS13, ADAMTS6, ADCY1, ADCY2, ADCY3, ADCY4, ADCY5, ADCY6, ADCY7, ADCY8, ADCY9, ADIPOQ, ADM, ADRB2, AGT, AGTR1, AKT1, ALB, ANXA2, AP2B1, APELA, APLN, APLNR, APOA1, APOA2, APOA5, APOB, APOC3, APOE, APP, ARHGEF10, ARID2, ATM, ATP2A2, ATXN2, BCL2, BMP4, BRAF, CACNA1C, CALCRL, CALM1, CALM3, CAPN2, CAPNS1, CAPNS2, CASP3, CAT, CAV1, CAV3, CBS, CCL2, CCR5, CD36, CD40, CD40LG, CDH5, CDKN2A, CELA2A, CETP, CFTR, CHRNA1, CHRNB1, CHRND, CHRNE, CHUK, CNTRL, COL3A1, COL4A1, COLQ, CPLANE1, CRP, CST3, CTNNB1, CX3CR1, CXCL12, CXCL8, CXCR1, CXCR4, CYBA, CYP2C19, DCTN5, DSP, DYNC2H1, DYRK1B, EDN1, EGFR, ELN, ENG, ENPP1, ESR1, F10, F2, F3, F5, F7, FBN1, FGA, FGF2, FLNA, FLT4, FN1, FYN, G6PD, GAA, GATA4, GHR, GJA5, GLA, GNA11, GNAQ, GNAS, GNB1, GNB2, GNB3, GNB4, GNB5, GNG10, GNG11, GNG12, GNG13, GNG2, GNG3, GNG4, GNG5, GNG7, GNG8, GNGT1, GNGT2, GP1BA, GPC3, GRIN2A, GTF2IRD1, HAND2, HEY2, HIF1A, HLA-DRB1, HMGCR, HMOX1, HRAS, HSPD1, ICAM1, IFNG, IGF1, IKBKB, IKBKE, IKBKG, IL10, IL18, IL1A, IL1B, IL1RN, IL2, IL4, IL6, INS, ITGA2, ITGA2B, ITGA5, ITGAM, ITGAV, ITGB1, ITGB2, ITGB3, JCAD, KALRN, KCNA5, KCNH2, KCNJ2, KCNJ5, KCNJ8, KCNQ1, KDR, KIT, KNG1, KRAS, LDLR, LEP, LIPC, LITAF, LMNA, LOX, LPA, LPL, LRP2, LRP6, LTA, MAP2K1, MAPK1, MAPKAP1, MAPT, MEF2A, MEGF8, MLST8, MMP1, MMP14, MMP2, MMP21, MMP3, MMP9, MPO, MTHFR, MTOR, MYBPC1, MYBPC3, MYH10, MYH11, MYH6, MYH7, MYL2, MYL3, MYL6B, NAT2, NDST1, NF1, NFKB1, NFKBIA, NKX2-5, NLRP3, NOS2, NOS3, NOTCH1, NOTCH3, NPPA, NPPB, NRP1, OLR1, P2RY12, P2RY2, PANX1, PCSK5, PCSK9, PDE4D, PDGFRB, PDPK1, PECAM1, PF4, PIEZO1, PIK3CA, PIK3CB, PIK3CD, PIK3R2, PKD1L1, PKD2, PKN2, PKP2, PLA2G7, PLAT, PLXND1, POLG, PON1, PON2, PPARG, PPP2CA, PPP2R1A, PPP2R1B, PPP2R2A, PPP3CA, PRDM1, PRICKLE1, PRKACA, PRKACB, PRKACG, PRKAR1A, PRKAR1B, PRKAR2A, PRKAR2B, PRKG1, PRPH2, PRR5, PTEN, PTGS2, PTK2, PTK7, PTPN1, PTPN11, RAF1, RAMP2, RELA, REN, RICTOR, RYR2, SCN1B, SCN4A, SCN5A, SEC24B, SELE, SELL, SELP, SERPINC1, SERPINE1, SGCD, SLC2A1, SMAD2, SMAD3, SMAD4, SMAD6, SNX17, SOD1, SPP1, SPRED1, STAT1, STAT3, STRIT1, SUFU, TAB1, TBX1, TBX5, TEK, TERT, TGFB1, TGFB2, TGFBR1, TGFBR2, TGFBR3, THBD, TLN1, TLR4, TMEM107, TNF, TNFRSF11B, TNNC1, TNNI1, TNNI3, TNNT1, TNNT2, TP53, TPM3, TRPV4, TTN, TTR, VCAM1, VCL, VEGFA, VEGFB, VWF, YAP1, ZBTB14

Column: 41598_2025_28358_MOESM1_ESM.xlsx-S4-Gene
Genes (17): CD40LG, EDN1, ICAM1, IL10, IL18, IL1A, IL1B, IL6, KLF4, MEF2A, MMP9, MTHFR, NOS3, PECAM1, TLR4, TNF, VEGFA

Column: 41598_2025_28358_MOESM1_ESM.xlsx-S4-CD40LG
Genes (16): EDN1, ICAM1, IL10, IL18, IL1A, IL1B, IL6, KLF4, MEF2A, MMP9, MTHFR, NOS3, PECAM1, TLR4, TNF, VEGFA

Column: 41598_2025_28358_MOESM1_ESM.xlsx-S5-AAC2
Genes (353): ABCA1, ABCB1, ABCC6, ABCC9, ABCG5, ABCG8, ABL1, ACE, ACTA2, ACTC1, ACTN3, ADAMTS13, ADAMTS6, ADCY1, ADCY2, ADCY3, ADCY4, ADCY5, ADCY6, ADCY7, ADCY8, ADCY9, ADIPOQ, ADM, ADRB2, AGT, AGTR1, AKT1, ALB, ANXA2, AP2B1, APELA, APLN, APLNR, APOA1, APOA2, APOA5, APOB, APOC3, APOE, APP, ARHGEF10, ARID2, ATM, ATP2A2, ATXN2, BCL2, BMP4, BRAF, CACNA1C, CALCRL, CALM1, CALM3, CAPN2, CAPNS1, CAPNS2, CASP3, CASQ2, CAT, CAV1, CAV3, CBS, CCL2, CCR5, CD36, CD40, CD40LG, CDH5, CDKN2A, CELA2A, CETP, CFTR, CHRNA1, CHRNB1, CHRND, CHRNE, CHUK, CNTRL, COL3A1, COL4A1, COLQ, CPLANE1, CRP, CST3, CTNNB1, CX3CR1, CXCL12, CXCL8, CXCR1, CXCR4, CYBA, CYP2C19, DCTN5, DSP, DYNC2H1, DYRK1B, EDN1, EGFR, ELN, ENG, ENPP1, ESR1, F10, F2, F3, F5, F7, FBN1, FGA, FGF2, FLNA, FLT4, FN1, FYN, G6PD, GAA, GATA4, GHR, GJA5, GLA, GNA11, GNAQ, GNAS, GNB1, GNB2, GNB3, GNB4, GNB5, GNG10, GNG11, GNG12, GNG13, GNG2, GNG3, GNG4, GNG5, GNG7, GNG8, GNGT1, GNGT2, GP1BA, GPC3, GRIN2A, GTF2IRD1, HAND2, HCN4, HEY2, HIF1A, HLA-DRB1, HMGCR, HMOX1, HRAS, HSPD1, ICAM1, IFNG, IGF1, IKBKB, IKBKE, IKBKG, IL10, IL18, IL1A, IL1B, IL1RN, IL2, IL4, IL6, INS, ITGA2, ITGA2B, ITGA5, ITGAM, ITGAV, ITGB1, ITGB2, ITGB3, JCAD, KALRN, KCNA5, KCNE1, KCNH2, KCNJ2, KCNJ5, KCNJ8, KCNQ1, KDR, KIT, KLF4, KNG1, KRAS, LDLR, LEP, LIPC, LITAF, LMNA, LOX, LPA, LPL, LRP2, LRP6, LTA, MAP2K1, MAPK1, MAPKAP1, MAPT, MEF2A, MEGF8, MLST8, MMP1, MMP14, MMP2, MMP21, MMP3, MMP9, MPO, MTHFR, MTOR, MYBPC1, MYBPC3, MYH10, MYH11, MYH6, MYH7, MYL2, MYL3, MYL6B, NAT2, NDST1, NF1, NFKB1, NFKBIA, NKX2-5, NLRP3, NOS2, NOS3, NOTCH1, NOTCH3, NPPA, NPPB, NRP1, OLR1, P2RY12, P2RY2, PANX1, PCSK5, PCSK9, PDE4D, PDGFRB, PDPK1, PECAM1, PF4, PIEZO1, PIK3CA, PIK3CB, PIK3CD, PIK3R2, PKD1L1, PKD2, PKN2, PKP2, PLA2G7, PLAT, PLXND1, POLG, PON1, PON2, PPARG, PPP2CA, PPP2R1A, PPP2R1B, PPP2R2A, PPP3CA, PRDM1, PRICKLE1, PRKACA, PRKACB, PRKACG, PRKAG2, PRKAR1A, PRKAR1B, PRKAR2A, PRKAR2B, PRKG1, PRPH2, PRR5, PTEN, PTGS2, PTK2, PTK7, PTPN1, PTPN11, RAF1, RAMP2, RELA, REN, RICTOR, RYR2, SCN1B, SCN4A, SCN5A, SEC24B, SELE, SELL, SELP, SERPINC1, SERPINE1, SGCD, SLC2A1, SMAD2, SMAD3, SMAD4, SMAD6, SNX17, SOD1, SPP1, SPRED1, STAT1, STAT3, STRIT1, SUFU, TAB1, TBX1, TBX5, TEK, TERT, TGFB1, TGFB2, TGFBR1, TGFBR2, TGFBR3, THBD, TLN1, TLR4, TMEM107, TNF, TNFRSF11B, TNNC1, TNNI1, TNNI3, TNNT1, TNNT2, TP53, TPM3, TRPV4, TTN, TTR, VCAM1, VCL, VEGFA, VEGFB, VWF, YAP1, ZBTB14

Column: 41598_2025_28358_MOESM1_ESM.xlsx-S6-APP
Genes (18): CXCL12, EGFR, F3, HRAS, ICAM1, IKBKG, MAPT, MMP9, NFKB1, NOS2, NOS3, PTGS2, PTPN1, RELA, SELE, SERPINE1, STAT3, TTR

Column: 41598_2025_28358_MOESM1_ESM.xlsx-S8-node_name
Genes (7): EGFR, ICAM1, MMP9, NFKB1, PTGS2, RELA, STAT3

Column: 41598_2025_28358_MOESM1_ESM.xlsx-S10-APEX1
Genes (35): AR, BCL3, BCL6, BTF3, EGR1, EP300, ETV3, FHL2, FOS, GATA3, HDAC1, HDAC9, HOXA9, HSF1, LYL1, NFKB1, NFKBIA, NR1H4, NR1I2, NR3C1, PARP1, PIR, RBPJ, RELA, RUNX1, SP1, SP3, SP4, SRSF1, TAL1, TNFAIP3, TP53, TRIM22, USF1, ZNF382

Column: 41598_2025_28358_MOESM1_ESM.xlsx-S10-APC
Genes (42): AR, ATF2, ATF4, CDX1, CDX2, CEBPB, CEBPD, CREB1, CREBBP, CTNNB1, DR1, EGR1, EGR2, ELF3, ENO1, EP300, ETV4, FOS, HDAC1, HDAC4, HMGA1, ING4, JUN, JUNB, JUND, NFIL3, NFKB1, NR0B2, PGR, PPARA, PPARG, RELA, SETBP1, SP1, STAT1, STAT2, STAT3, STAT6, TCF7L2, TFAP2A, USF1, USF2

Column: 41598_2025_28358_MOESM1_ESM.xlsx-S10-BCL6
Genes (13): BRCA1, CEBPA, HDAC1, HIC1, HIF1A, KAT5, PIAS3, RELA, SPI1, STAT1, TCF7L2, TP53, ZNF382

Column: 41598_2025_28358_MOESM1_ESM.xlsx-S10-CEBPA
Genes (20): ERG, ETS2, ETV5, HDAC1, IFI16, MYB, NFATC1, NFKB1, NFKBIA, PPARG, RARA, RARG, REL, RELA, SIRT1, SP1, STAT1, STAT3, TWIST1, TWIST2

Column: 41598_2025_28358_MOESM1_ESM.xlsx-S10-AR
Genes (29): BCL3, BRCA1, CREBBP, EGR1, ESR1, HDAC1, HDAC3, HOXB7, JUN, JUNB, KLF10, LRRFIP1, MTA1, NFKB1, NR3C2, PGR, PML, PPARG, RELA, SP1, STAT1, STAT3, TFAP2A, TP53, TSG101, VDR, WT1, YBX1, YY1

Column: 41598_2025_28358_MOESM1_ESM.xlsx-S10-Transcription_Factor_1
Genes (10): AR, EGR1, HDAC1, NFKB1, PPARG, RELA, SP1, STAT1, STAT3, TP53
